Gene lists read by software from the paper's tables and supplementary files (Rummagene). Names were converted to human gene symbols, whatever the organism studied; row order is not kept.

Genes (19): COL1A1 PTEN CEACAM1 RAC1 MMP9 CDH1 IGF1 MMP2 CDKN1A TIMP3 TIMP2 MMP10 TIMP1 APC CTNNA1 BCL2L11 TGFB1 CASP8 TIMP4
Column: main.nxml--Gene
Caption: overview of selected genes/proteins and their relation to cancer and metastasis is given in **Table 2**  Genes selected for follow-up qPCR analysis and their function and relation to cancer as well as metastasisAPCBCL2L11CASP8CDH1CDKN1ACEACAM1COL1A1CTNNA1IGF1MMP2MMP9MMP10PTENRAC1TGFB1TIMP1TIMP2TIMP3TIMP4

Genes (11): TIMP1 PTEN CASP8 TIMP2 COL1A1 APC IGF1 CTNNA1 TIMP4 TIMP3 RAC1
Column: main.nxml--Protein

Genes (94): SMAD4 MAPK3 PTEN MDM2 SHC1 BID ERBB2 BRAF VEGFA FAS APC FN1 AKT2 CDKN2A FGF2 CRK CASP8 BCL2L11 WNT1 RHOA PIK3R1 CASP9 CCNE1 CDK4 CCND3 FZD1 DVL1 CDK2 ELK1 GUSB SPP1 BCL2 PIK3CA ITGAV NFKB1 MAP2K1 CDKN1A TGFBR2 CDKN1B IGF1 TP53 MAPK14 MAPK1 ITGB3 TGFBR1 CDC42 FASLG AKT1 COL1A1 NFKBIA SRC FYN CCND2 IGF1R EGFR KRAS ITGA2B GRB2 GAPDH SOS1 RELA NFKB2 MAPK8 TGFB1 MAX MYC PTK2B LEF1 HGF CDKN2B CDH1 CCND1 KDR BAX MAP3K5 CYCS BCAR1 FADD PTK2 TCF3 RB1 HRAS GSK3B FOS JUN KIT ABL1 HPRT1 CTNNB1 RAF1 ITGB1 E2F1 RAC1 NRAS
Column: mmc4.xlsx-HEC-1A_cancer_mechanism-Unnamed_2; mmc4.xlsx-Ishikawa_cancer_mechanism-Unnamed_2
Caption: Multimedia component 4

Genes (95): TWIST1 HPSE ERBB2 CD44 BRMS1 NR4A3 HGF GNRH1 TGFB1 TSHR SNCG TIMP4 LAMB1 MMP2 CCN4 IGF1 CTBP1 MMP10 DCC ITGB3 KISS1R SMAD2 IL1B EPHB2 PNN CD82 S100A4 NF2 MMP9 CASP8 APC SSTR2 MTA2 NME1 SMAD4 CEACAM1 RBL2 PSCA RB1 TPBG ETV4 HTATIP2 MET GAPDH VEGFA SYK MCAM RHOC MTSS1 MGAT5 PTEN CTSK TIMP1 HRAS VEGFC TCF20 CDH1 FGFR4 DAPK1 HPRT1 CTNNA1 TIAM1 EPCAM TNFSF10 CCL7 SET MMP1 LYPD3 MYC TMPRSS4 RBL1 FXYD5 SERPINB5 RET TIMP2 TGFBR2 MMP3 MMP14 CXCL12 SERPINE1 KRAS NCAM1 KISS1 CDKN2A FAT1 TP53 IL18 MMP7 FGF2 PTGS2 FN1 PECAM1 CXCR4 GUSB MTA1
Column: mmc4.xlsx-HEC-1A_metastasis-Unnamed_2; mmc4.xlsx-Ishikawa_metastasis-Unnamed_2
Caption: Multimedia component 4

Paper: PMC10258389
